Gene lists read by software from the paper's tables and supplementary files (Rummagene). Names were converted to human gene symbols, whatever the organism studied; row order is not kept.

Genes (6): GAPDH, IL6, KLF6, PDPN, PTGS2, SELE
Column: ao2c01716.nxml--target_gene
Caption: purchased from Genscript Corp., China. The sequences of primers are shown in the following **Table 1**  Primer SequencesIL-6IL-12TNF-αVCAM-1E-selectinCXCL-1PDPNCXCL-8COX-2KLF6GAPDH

Paper: PMC9022202
